Gene lists read by software from the paper's tables and supplementary files (Rummagene). Names were converted to human gene symbols, whatever the organism studied; row order is not kept.

Genes (5): FUT1, TPCN1, SNX14, STAM, KDR
Column: LSA-2019-00439.nxml--Hit
Caption: identified hits (Rab2a, FUT1, STAM, TPCN1, SNX14, and VEGFR2) regulate lysosome biogenesis/function and/or autophagy (**Table 1**)  Role of TPCN1, Rab2a, SNX14, STAM, VEGFR2, and FUT1 in lysosome function and/or autophagyTPCN1Rab2aSNX14STAMVEGFR2FUT1

Paper: PMC6599968
